Paper: PMC5647072
Source: Rummagene, which extracts columns of genes from supplementary tables. Genes are given as human symbols even where the study used another organism, and not in the table's order.

Column: mmr-16-04-5386.nxml--Protein
Caption: node of Diablo and Bric7 with a combined score of 0.993 was also observed. **Table II**  List of predicted functional partners obtained from STRING databaseSUGT1STIP1PTGES3CDC37AHSA1
Genes (5): AHSA1 STIP1 PTGES3 CDC37 SUGT1
